Gene lists read by software from the paper's tables and supplementary files (Rummagene). Names were converted to human gene symbols, whatever the organism studied; row order is not kept.

Genes (54): LTA4H, PEBP1, NCF1, ARMC8, FTL, HSPA5, CPNE7, SPTBN1, ENOSF1, LDHA, HK3, ENO1, FLNA, SERPINB10, ADSS2, NME1, S100A12, MSH2, PGLS, PARK7, CR1, GCA, PRG3, ELANE, GCC2, RAB5B, POU4F2, GPI, DDX39B, G6PD, TAGLN2, SH3BGRL, GDI2, TPI1, HBA2, OLFM4, EEF1G, TSPAN14, PRRC2C, CSTB, S100P, ACTR2, PLBD1, U2SURP, DOT1L, BPI, CPPED1, LSP1, MMP9, HBD, VCL, IQGAP1, MAP2K4, BASP1
Column: fimmu-12-675315.nxml--gene_name
Caption: were common to both mass spectrometry experiments; they are grouped by cellular function in **Table 2**  Common proteins featuring featuring at least a 2-fold induction (neutrophils unstimulated for 3h vs for 30 min), in two independent experimentsADSSCPNE7E9PMM6ENO1ENOSF1G6PDGPIHK3LDHANME1PGLSPLBD1Q5SYT8TPI1ACTR2D6PXK4F6USW4FLNAIQGAP1SPTBN1VCLA6XMW0BPIELANEPRG3MMP9GCAS100A12S100PHSPA5HSPA7Q86U12CSTBSERPINB10ARMC8BASP1CPPED1CR1DDX39BDOT1LEEF1GFTLGCC2GDI2H0Y858H7BYC5HBA2HBDIGHDLSP1LTA4HMAP2K4MSH2NCF1OLFM4PARK7PEBP1POU4F2PRRC2CRAB5BSH3BGRLTAGLN2TSPAN14U2SURP

Paper: PMC8488397
